Paper: PMC7643325 (part 1 of 2)
Gene lists read by software from the paper's tables and supplementary files (Rummagene). Names were converted to human gene symbols, whatever the organism studied; row order is not kept.

Column: NIHMS1639626-supplement-3.xlsx-Genes_by_cluster_of_methylation-Gene
Caption: SCLC cluster (b), three are large cell lung cancers and one is a carcinoid (**Table S2**)
Genes (1623): A1CF, A4GNT, ABCA6, ABCA9, ABCB4, ABI3BP, ABL2, ACADL, ACCSL, ACRBP, ACSS3, ACTA1, ACTC1, ACTL6B, ACTN2, ADAM12, ADAM28, ADAM32, ADAM33, ADAM8, ADAMDEC1, ADAMTS12, ADAMTS16, ADAMTS18, ADAMTS19, ADAMTS2, ADAMTS20, ADCY4, ADCY8, ADCYAP1, ADH1C, ADH4, ADH6, ADHFE1, AGMAT, AGR2, AIRE, AJAP1, AKAP7, AKR1B10, AKR1E2, AKR7A3, ALB, ALDH1A2, ALDOB, ALKAL2, ALOX12, ALX1, ALX3, ALX4, AMBN, AMPD3, AMPH, ANGPT1, ANGPTL2, ANGPTL6, ANK3, ANKFN1, ANKK1, ANKMY1, ANKRD1, ANKRD22, ANKRD30B, ANKRD53, ANKS4B, ANXA1, AOX1, APC, APCDD1L, APOB, APOBEC3D, ARHGAP28, ARHGAP4, ARHGAP42, ARHGDIG, ARHGEF5, ARL10, ARL14, ARL9, ARMC3, ARMCX4, ARTN, ARX, AS3MT, ASB15, ASB9, ASCL1, ASCL2, ASPG, ASPH, ASTL, ASXL3, ATP10A, ATP11C, ATP13A4, ATP13A5, ATP2B4, ATP6V1G3, AVPR2, B3GALT2, B3GALT4, B4GALNT2, BAHCC1, BANK1, BARX1, BCHE, BCL2L15, BCL9L, BEGAIN, BEST2, BEST3, BEX1, BHLHE23, BLID, BMERB1, BMP5, BNC1, BOLL, BST2, BSX, BTBD19, BTBD3, BTNL2, C10orf53, C12orf56, C14orf39, C15orf62, C16orf86, C17orf107, C19orf33, C1QL2, C1QL3, C1orf210, C2CD4A, C2CD4B, C2CD4D, C3orf62, C5orf52, C6, C6orf62, C7, C9orf152, C9orf50, CA1, CA10, CA3, CA4, CA5B, CA7, CAB39L, CACNA1A, CACNB2, CACNG7, CACNG8, CADPS, CALB1, CALCA, CAMK2A, CAPN14, CAPN6, CARD18, CARMIL2, CASP10, CASR, CAVIN2, CAVIN3, CBLC, CBLN4, CC2D2A, CCDC13, CCDC198, CCDC62, CCDC68, CCDC8, CCDC80, CCK, CCL23, CCNP, CCRL2, CD14, CD200, CD244, CD302, CD34, CD38, CD40, CD48, CD84, CDA, CDC42EP5, CDC50B, CDH10, CDH13, CDH19, CDH2, CDH4, CDH7, CDH8, CDH9, CDO1, CDSN, CDX2, CEACAM1, CEACAM18, CEACAM20, CEACAM6, CECR2, CERKL, CFAP144, CFAP251, CFAP276, CFAP47, CFAP95, CFB, CFH, CFHR5, CFI, CFTR, CHGA, CHI3L2, CHL1, CHODL, CHRNA1, CHRNA4, CHRNB1, CHRNB4, CHRND, CHST8, CIB3, CIDEA, CIMIP1, CLDN10, CLDN11, CLDN16, CLDN4, CLDN7, CLDN8, CLDN9, CLEC11A, CLEC1B, CLEC2L, CLEC3A, CLEC4D, CLEC4E, CLEC4M, CLEC5A, CLEC7A, CLIC2, CLIC6, CLIP3, CLSTN2, CLVS2, CLXN, CMYA5, CNBD1, CNGA4, CNIH3, CNKSR1, CNKSR2, CNRIP1, CNTN4, CNTN6, CNTNAP2, CNTNAP5, COL11A1, COL11A2, COL21A1, COL24A1, COL25A1, COL2A1, COL3A1, COL4A1, COL4A2, COL5A1, COL5A2, COL7A1, COL9A2, COLEC12, COMP, CORIN, COXFA4L3, CPA4, CPA5, CPEB1, CPLX3, CPNE9, CPT1C, CPXM1, CR1L, CRABP1, CRB1, CRIP1, CRIP3, CRISP1, CRISP2, CRISP3, CRNN, CRYBA2, CRYGN, CSF2, CSN1S1, CSN3, CST6, CTNND2, CTSG, CTSS, CTSZ, CWH43, CXCL12, CXCL5, CXCR4, CYBA, CYGB, CYP27A1, CYP2C9, CYP2E1, CYP4F2, CYSLTR1, CYTL1, CYYR1, DACH2, DAOA, DAPP1, DBH, DBX1, DBX2, DCAF12L2, DCAF8L1, DCDC2, DCT, DDAH1, DDIT4L, DDX25, DDX43, DDX53, DEFA5, DEFB124, DGKI, DIABLO, DIO2, DIPK1C, DISP1, DKK2, DLEC1, DLK1, DLX5, DMGDH, DMRT2, DMRT3, DNAH1, DNAH10, DNAH12, DNAH3, DNAH9, DNAJA4, DNAJB4, DNAJC15, DNAJC6, DNASE1L2, DOCK8, DOK6, DOK7, DPP10, DPP6, DRC11, DRD1, DSC1, DSC3, DSCAM, DSG1, DSG3, DSG4, DUOX1, DUOXA1, DYDC1, DYDC2, DYSF, EBF1, EBF2, EBF3, ECHDC3, EDA2R, EDN3, EDNRB, EFHC2, EFS, EHBP1, EHF, EID3, EIF4E3, ELANE, ELAPOR1, ELAVL3, ELAVL4, ELF3, ELFN1, ELMO3, ELOVL2, ELOVL3, ELOVL4, EMCN, EMILIN2, EMX2, EN2, ENG, ENPP2, ENTPD3, EPB41L3, EPGN, EPHA5, EPHA8, EPN3, EPO, EPS8L2, EPSTI1, ERBB2, EREG, ESR1, ESR2, ESRP2, ESX1, ETFB, ETV7, EVX1, EVX2, EXOC3L2, EYA4, EYS, F2RL2, FAAH, FABP1, FABP3, FABP5, FAIM2, FAM131B, FAM13A, FAM162B, FAM170A, FAM170B, FAM184B, FAM3B, FAM50B, FAP, FBLL1, FBLN2, FBN2, FBXL7, FBXO27, FBXO39, FBXO40, FBXO47, FCN2, FCRL1, FCRLA, FGA, FGF12, FGF14, FGF3, FGF4, FGF8, FGG, FGL2, FIGLA, FILIP1L, FKBP11, FLG, FLG2, FLI1, FLNC, FLRT2, FMN1, FMN2, FMO2, FMO4, FNDC1, FNDC3A, FOXB1, FOXC2, FOXD1, FOXD3, FOXF1, FOXF2, FOXG1, FOXI1, FOXI2, FOXL1, FOXL2, FOXP2, FPR3, FREM3, FRK, FRMD7, FSCB, FSD1, FSHB, FSTL1, FURIN, FUT9, G0S2, GABRA2, GABRA4, GABRA6, GABRB3, GABRG1, GABRG3, GABRQ, GAD2, GALE, GALM, GALNT17, GALNT5, GALNT9, GALNTL5, GALNTL6, GALR1, GARIN2, GARIN6, GAS2, GAS7, GATA3, GATA4, GATA5, GATM, GBP3, GBP4, GCHFR, GDA, GDF10, GDF6, GFRA1, GFRA2, GFRA3, GHR, GIMAP8, GIP, GJC2, GJD2, GLIPR1, GLP2R, GLT1D1, GLT8D2, GLTPD2, GNA14, GNG11, GOLT1A, GPM6B, GPNMB, GPR101, GPR135, GPR150, GPR26, GPR83, GPR87, GPR88, GPRASP1, GPX2, GPX3, GPX5, GPX7, GRHL2, GRIA1, GRIA2, GRIA4, GRIK3, GRIN1, GRIN3A, GRIP1, GRM6, GRM7, GRP, GRXCR1, GSC, GSC2, GSDMC, GSDMD, GSG1L, GSN, GSTP1, GSX1, GSX2, GUCA1C, GUCY2D, GYPB, GYPC, GYS2, GZMA, H1-3, H1-5, H2AC14, H2AC25, H2AC7, H2AC8, H2AJ, H2BC14, H3C1, H3C11, H3C12, H3C3, H3C4, H3C7, H4C13, H4C4, H4C5, HAAO, HAND1, HAND2, HAPLN3, HAS3, HAVCR1, HAVCR2, HBB, HBD, HBQ1, HCK, HCN1, HCRTR2, HDAC9, HEPN1, HES5, HFE, HGD, HGF, HIF3A, HMGB4, HMGCLL1, HMSD, HMX2, HMX3, HNF1B, HNF4A, HNF4G, HOATZ, HOPX, HOXA1, HOXA10, HOXA3, HOXA4, HOXA5, HOXA6, HOXA7, HOXA9, HOXB13, HOXB2, HOXB8, HOXC4, HOXC8, HOXC9, HOXD11, HOXD13, HOXD8, HOXD9, HPDL, HPSE2, HS3ST2, HSD17B2, HSD17B8, HSF4, HTR1B, HTR1F, HTR2A, HTR3A, HTR3B, HTRA3, IBSP, IDO2, IFI6, IGFBP7, IGFL1, IGFL4, IGLON5, IGSF1, IGSF21, IHO1, IKZF3, IL13RA2, IL16, IL18, IL18RAP, IL1A, IL1R1, IL20RA, IL31RA, IL33R, IL36R, INA, INAVA, INHA, INHBA, INHBB, INSC, INSL4, INSM1, IQSEC1, IQSEC2, IRAK3, IRF6, IRF7, IRF8, IRGC, IRS4, IRX1, IRX2, IRX4, ISL1, ISL2, ISX, ITGA4, ITGA8, ITGA9, ITGB2, ITGB6, ITGBL1, ITK, ITM2A, ITPRIPL1, IVD, IVL, IYD, JPH3, KANK1, KASH5, KATNAL2, KCNA3, KCNA4, KCNA7, KCNAB3, KCNB1, KCNC1, KCNC2, KCNE4, KCNH5, KCNH7, KCNH8, KCNIP2, KCNJ3, KCNJ9, KCNK10, KCNK3, KCNMB1, KCNMB3, KCNN2, KCNS2, KCNU1, KCTD14, KDM2B, KERA, KHDRBS2, KIAA1217, KIF19, KIF26A, KIF2B, KIT, KLF8, KLHL1, KLHL3, KLK1, KLK4, KLK7, KLRD1, KMO, KPRP, KRT19, KRT222, KRT25, KRT4, KRT7, KRT80, KRTAP11-1, KRTAP15-1, KRTAP19-1, KRTAP19-4, KRTAP19-5, KRTAP20-1, KRTAP25-1, KRTAP3-1, KRTAP5-6, KRTAP9-4, KRTCAP3, LACRT, LAD1, LAIR1, LAMA1, LAMC2, LAT2, LAYN, LBX1, LCE1C, LCN2, LDHC, LDOC1, LEF1, LEMD1, LGALS1, LGALS3, LGR6, LGSN, LHCGR, LHFPL3, LHFPL4, LHX1, LHX2, LHX3, LIF, LILRB3, LILRB4, LIM2, LIMA1, LIMD1, LIN7A, LINGO1, LINGO2, LMX1A, LOXL4, LRATD1, LRCH2, LRFN5, LRRC34, LRRC4, LRRC43, LRRC4B, LTBP4, LTBR, LTF, LTK, LUM, LXN, LY6H, LY75, LYLDT1, LYNX1, LYPD3, LYZL4, MAB21L1, MACROD2, MAFG, MAGEA1, MAGEB18, MAGEB2, MAGEB3, MAGEC1, MAGEC2, MAGEC3, MAGEE2, MAGI2, MAL, MAMLD1, MAOB, MAP1A, MAP1LC3A, MAP4K1, MAPK13, MARCHF11, MARVELD1, MARVELD2, MASP1, MATK, MBL2, MC2R, MCF2, MCM3AP, MDFI, MDGA2, MEI1, MEIS2, MEOX2, MEP1A, MEST, MFAP4, MFSD2B, MFSD6L, MIA2, MITF, MIXL1, MKRN3, MLNR, MMD2, MMP12, MMP13, MMP14, MMP20, MMP25, MMP26, MMP3, MMP7, MOCOS, MOG, MOGAT1, MOS, MPV17L, MR1, MS4A1, MS4A12, MS4A14, MS4A15, MS4A2, MS4A4A, MS4A5, MS4A7, MSC, MSH4, MSR1, MST1R, MSX2, MT1A, MT1E, MT1G, MT1M, MT3, MTMR7, MTNR1A, MUC13, MUC16, MUC21, MUC6, MX2, MXRA5, MYADML2, MYCBPAP, MYEOV, MYH1, MYH11, MYH8, MYL9, MYO15B, MYOZ2, NAALAD2, NAGS, NAP1L5, NCCRP1, NCR1, NDP, NDRG4, NDST4, NEB, NECAB2, NEDD4, NEFH, NEFL, NEFM, NELL1, NES, NET1, NETO1, NEUROD1, NEXN, NID1, NID2, NIPAL4, NKAIN4, NKX2-2, NKX2-4, NKX2-5, NKX6-2, NLGN1, NLRP12, NLRP9, NMBR, NME4, NME5, NNMT, NOL4, NOSTRIN, NPAS4, NPB, NPBWR1, NPEPL1, NPFFR2, NPHS2, NPS, NPSR1, NPTX2, NPY, NPY5R, NR0B1, NR1H4, NR2E1, NRG3, NRG4, NRIP2, NRN1, NRN1L, NRXN1, NTF3, NTM, NTMT2, NTNG1, NTRK3, NTSR1, NUDT13, NXPH2, ODAPH, OLIG2, OLR1, OPRD1, OPRK1, OPRM1, OR10H1, OR11H4, OR13A1, OR14A16, OR1I1, OR1J4, OR2B3, OR2G6, OR2V2, OR3A1, OR4D10, OR51A7, OR51E2, OR51L1, OR51S1, OR52B6, OR52E2, OR5B21, OR6A2, OR6B1, OR6C75, OR8B8, OR9A2, OTOP3, OTX2, OXGR1, P2RX2, P2RX5, PABPC5, PAH, PARVA, PARVB, PAX1, PAX3, PAX5, PAX6, PAX7, PCDH8, PCDHA5, PCDHGA2, PCSK1, PCSK9, PCYT1B, PDE4A, PDE4B, PDE4D, PDE7B, PDE8B, PDILT, PDLIM4, PDX1, PDZRN3, PENK, PER3, PEX5L, PF4, PF4V1, PHACTR3, PHOX2B, PHYHIPL, PI15, PIK3CG, PIK3R1, PIP5KL1, PITX2, PKD2L2, PKHD1L1, PKP1, PKP3, PLA2G7, PLA2R1, PLAAT5, PLBD1, PLCZ1, PLIN2, PLP1, PLSCR5, PLTP, PMP22, PNCK, PNLIP, PNMA5, PNMA8A, PNMA8B, PNPLA4, PODN, POM121L12, PON3, POPDC1, POSTN, POTEF, POU3F3, POU3F4, POU4F2, POU4F3, PPARG, PPP1R14A, PPP1R3A, PPP1R3C, PPP3R2, PPT2, PRDM9, PREX1, PREX2, PRG3, PRKCB, PROK2, PROKR1, PROM1, PROM2, PROX1, PRPH, PRRT1, PRRX2, PRSS27, PRSS3, PRSS50, PRSS8, PSG1, PSG11, PSG8, PSKH2, PTCH2, PTF1A, PTGDR, PTGER1, PTGS1, PTH2, PTH2R, PTK2B, PTK6, PTPN22, PTPN6, PTPRN, PTPRO, PTPRR, PTPRT, PTX3, PXDN, PYHIN1, PZP, QPCT, QRFPR, RAB11FIP4, RAB19, RAB25, RAB33A, RAB34, RAB38, RAB39B, RAB42, RABGAP1L, RAC2, RAET1E, RAET1L, RALYL, RAPGEFL1, RARB, RARRES1, RASGRF2, RASL10A, RASL12, RASSF9, RBM24, RBMS3, RCAN1, RCAN2, RCN3, RCSD1, REC8, REG1A, REG1B, RELN, RERGL, RGL3, RGS13, RGS21, RGS22, RGS4, RHCG, RHOD, RIC3, RIMS2, RIMS4, RIPK3, RIPPLY2, RIT2, RNASE1, RND2, RNF135, RNF152, RNF157, RNF180, RNF207, RNF212, RNLS, ROBO4, ROS1, RPTN, RRAD, RSPH9, RSPO4, RTBDN, RTN2, RUFY3, RUNX1T1, RUNX3, RYR2, S100A11, S100A12, S100A16, S100A6, S100P, SACK1F, SALL1, SALL2, SALL3, SALL4, SAMD3, SARM1, SCARF2, SCG3, SCG5, SCGB3A1, SCGB3A2, SCGN, SCN7A, SDR42E1, SEC14L4, SELENBP1, SEMA3E, SEMA6D, SEMG2, SERP2, SERPINA3, SERPINA4, SERPINB11, SERPINB3, SERPINB5, SERPINB9, SERPINE1, SFN, SFRP1, SFRP2, SFRP5, SGCD, SGCG, SGIP1, SGK1, SH2D3C, SH3BP2, SH3D19, SH3RF2, SHANK1, SHC1, SHC3, SHC4, SHISA2, SHISA3, SHISA6, SHISA9, SHISAL2A, SHOX2, SHROOM4, SIAH3, SIRPB1, SIRPB2, SIX3, SIX6, SKAP1, SLAMF1, SLAMF6, SLAMF7, SLC10A2, SLC12A4, SLC13A1, SLC14A1, SLC16A11, SLC16A12, SLC16A4, SLC16A5, SLC16A7, SLC17A4, SLC17A9, SLC18A2, SLC22A10, SLC22A16, SLC22A2, SLC22A24, SLC22A25, SLC22A3, SLC24A4, SLC25A22, SLC2A11, SLC30A10, SLC30A8, SLC32A1, SLC34A2, SLC35D2, SLC35F1, SLC35F3, SLC35F4, SLC36A3, SLC39A12, SLC45A4, SLC46A2, SLC49A3, SLC4A10, SLC5A12, SLC5A7, SLC6A11, SLC6A14, SLC6A15, SLC6A2, SLC6A20, SLC6A5, SLC6A7, SLC7A3, SLC7A4, SLC8A1, SLC8A3, SLC9A3, SLC9A9, SLCO1B3, SLCO1C1, SLIT1, SLIT2, SLIT3, SLN, SMO, SMOC2, SMR3B, SNAP91, SNCA, SNCG, SNTG2, SNX31, SNX32, SORCS3, SOSTDC1, SOX1, SOX11, SOX17, SOX3, SOX7, SP100, SP140L, SP9, SPAG17, SPAG6, SPATA16, SPATA19, SPATS1, SPDYA, SPHKAP, SPIN2A, SPINK5, SPINT4, SPOCK1, SPOCK2, SPP1, SPRR1A, SPRR2F, SPRR3, SPRR4, SPRY1, SPSB4, SPTLC3, SRPK3, SRPX2, SRRM4, SSTR1, SSTR4, SSX1, ST14, ST6GALNAC5, ST8SIA2, ST8SIA3, ST8SIA5, STAC2, STAG3, STAT4, STAT6, STEAP4, STING1, STK32B, STMN2, STRA6, STX19, STXBP6, SUCNR1, SULT4A1, SUSD3, SVEP1, SYCE2, SYCP2L, SYN2, SYNPO2, SYNPR, SYT10, SYT12, SYT14, SYT15, SYT8, SYT9, TACC2, TACR3, TACSTD2, TAFA3, TAFA5, TAGAP, TAGLN3, TAMALIN, TBC1D21, TBKBP1, TBR1, TBX18, TBX20, TCERG1L, TCF12, TCF15, TCHH, TCHHL1, TCIRG1, TDO2, TEKT2, TEKT3, TERT, TEX13A, TFAP2B, TFAP2D, TFAP2E, TFF1, TFPI2, TGFBI, TGM5, THBD, THBS4, THSD7B, TICAM2, TIMD4, TIMP1, TIMP4, TINAG, TLR3, TLR4, TLR7, TLX1, TLX3, TM4SF1, TM4SF19, TM6SF1, TM6SF2, TMCC1, TMEM100, TMEM106A, TMEM130, TMEM132C, TMEM144, TMEM151A, TMEM154, TMEM171, TMEM179, TMEM196, TMEM200A, TMEM220, TMEM232, TMEM26, TMEM61, TMIE, TMPRSS11E, TMPRSS11F, TMPRSS13, TMPRSS3, TMSB15B, TNFRSF10C, TNFRSF13C, TNFRSF18, TNFRSF6B, TNFSF11, TNFSF14, TNFSF15, TNMD, TNR, TNRC6C, TP63, TPH2, TPM2, TPPP3, TPSD1, TRANK1, TRDN, TREM1, TREM2, TRHDE, TRIM22, TRIM36, TRIM38, TRIM58, TRIM59, TRIM71, TRIML1, TRIP6, TRPA1, TRPC6, TRPM5, TSBP1, TSHB, TSHZ3, TSPAN8, TSPYL5, TSSK3, TTBK1, TTC22, TTC23, TTC9B, TTLL6, TTN, TTYH1, TUBA4B, TUBA8, TWIST1, TXNRD1, TYMP, TYR, UBA5, UBE2QL1, UBXN10, UCHL1, UCN3, UGT3A1, UNC13A, UNC13C, UNC5D, UNC80, UNCX, UPK3A, USH1C, USH2A, UTF1, VAMP5, VAX1, VGLL2, VGLL4, VIP, VIPR2, VNN1, VSIG10L, VSIG4, VSTM1, VSTM2A, VSTM2B, VSX1, VTCN1, VWC2, VWC2L, VWCE, WBP2NL, WDR86, WFDC10B, WFDC2, WHR1, WNK2, WNK4, WNT2, WNT3, WNT3A, WT1, XAGE3, XAGE5, XDH, XKR4, XKR6, YPEL4, ZAR1, ZBED2, ZBTB46, ZC3H12B, ZCWPW2, ZDHHC11, ZEB1, ZFHX4, ZFP28, ZFP3, ZFP37, ZFP82, ZFPM2, ZFR2, ZIC3, ZIK1, ZNF132, ZNF135, ZNF177, ZNF217, ZNF233, ZNF280A, ZNF329, ZNF382, ZNF385D, ZNF418, ZNF471, ZNF501, ZNF502, ZNF513, ZNF529, ZNF534, ZNF536, ZNF549, ZNF572, ZNF577, ZNF597, ZNF626, ZNF660, ZNF662, ZNF667, ZNF671, ZNF677, ZNF679, ZNF814, ZNF875, ZNF879, ZNF880, ZP4, ZSCAN1, ZSCAN12, ZSCAN23, ZSWIM2

Column: NIHMS1639626-supplement-4.xls-ABC_transporters-45_ABC_transporters_genes
Caption: categories on the basis of our previously established Development Therapeutics Branch (DTB) gene sets (**Table S3**)
Genes (44): ABCA1, ABCA10, ABCA12, ABCA13, ABCA2, ABCA3, ABCA4, ABCA5, ABCA6, ABCA7, ABCA8, ABCA9, ABCB1, ABCB10, ABCB11, ABCB4, ABCB5, ABCB6, ABCB7, ABCB8, ABCB9, ABCC1, ABCC10, ABCC11, ABCC12, ABCC2, ABCC3, ABCC4, ABCC5, ABCC6, ABCC8, ABCC9, ABCD1, ABCD2, ABCD3, ABCD4, ABCE1, ABCF1, ABCF2, ABCG1, ABCG2, ABCG4, ABCG5, ABCG8

Column: NIHMS1639626-supplement-4.xls-Apoptosis-516_apoptosis_genes
Caption: categories on the basis of our previously established Development Therapeutics Branch (DTB) gene sets (**Table S3**)
Genes (513): ABL1, ACTN1, ACTN4, ADAM17, ADORA1, AHR, AIFM1, AKAP1, AKT1, ANGPTL4, ANXA1, ANXA4, ANXA5, APAF1, APC, API5, APP, ARAF, ARHGDIA, ATG12, ATG5, ATM, AVEN, AXIN1, BABAM2, BAD, BAG1, BAG2, BAG3, BAG4, BAG5, BAK1, BARD1, BAX, BBC3, BCAP29, BCAP31, BCL10, BCL2, BCL2A1, BCL2L1, BCL2L10, BCL2L11, BCL2L13, BCL2L2, BCL7C, BCLAF1, BECN1, BEX3, BFAR, BID, BIK, BIRC2, BIRC3, BIRC5, BIRC6, BIRC7, BLK, BMF, BMPR1A, BNIP1, BNIP2, BNIP3, BNIP3L, BRAF, BRCA1, BRCA2, BTG1, CAD, CALR, CASP1, CASP10, CASP2, CASP3, CASP4, CASP5, CASP6, CASP7, CASP8, CASP8AP2, CASP9, CBX4, CCAR1, CD14, CD27, CDK11B, CDK5, CDK5R1, CDKN1A, CDKN2A, CDKN2B, CEBPG, CFL1, CFLAR, CHUK, CIB1, CKAP2, CLU, COL4A3, CRADD, CSE1L, CSK, CTNNA1, CTNNAL1, CTNNB1, CTNNBL1, CTSB, CUL1, CUL2, CUL3, CUL4A, CUL5, CYCS, DAD1, DAP, DAP3, DAPK1, DAPK2, DAPK3, DAXX, DDAH2, DDIT3, DDX41, DEDD, DFFA, DFFB, DHCR24, DIABLO, DNAJA3, DNASE2, DNM2, DOCK1, DPF2, DUSP22, DYNLL1, E2F1, EBAG9, EEF1E1, EGF, EGFR, EGLN3, EGR1, EI24, EIF2AK2, ELMO2, EP300, ERBB2, ERCC3, ESPL1, F2R, FADD, FAF1, FAIM, FAS, FASLG, FASTKD4, FEM1B, FIS1, FOS, FOSL1, FOXC1, FOXC2, FOXD1, FOXD2, FOXE1, FOXF1, FOXF2, FOXG1, FOXH1, FOXI1, FOXJ1, FOXM1, FOXO1, FOXO3, FOXO4, FRAT2, FXR1, GADD45A, GADD45B, GDNF, GLO1, GLRX2, GSK3B, GSTP1, GULP1, HDAC1, HDAC3, HIP1, HIPK2, HIPK3, HK2, HMGB1, HRAS, HSP90AA1, HSP90AB1, HSPA1A, HSPA1B, HSPA1L, HSPA2, HSPA4, HSPA5, HSPA6, HSPA8, HSPA9, HSPB1, HSPB2, HSPB3, HSPD1, HSPE1, HTATIP2, HTRA2, IAPP, IER3, IGF1, IGF1R, IGF2, IGFBP3, IKBKB, IKBKG, IL10, IL6, ILK, INHA, IP6K2, IRAK1, IRF1, IRF2, IRF3, IRF4, IRF5, IRF7, IRS1, IRS2, IRS4, ITGB1, ITGB2, ITGB3BP, JADE1, JUN, KAT2B, LEF1, LGALS1, LITAF, LTBR, MAGEH1, MALT1, MAP3K1, MAP3K11, MAP3K14, MAP3K5, MAPK1, MAPK8, MAPK8IP2, MAX, MCL1, MDM2, MDM4, MGA, MIF, MMP1, MMP10, MMP11, MMP12, MMP13, MMP14, MMP15, MMP16, MMP17, MMP19, MMP2, MMP20, MMP23B, MMP24, MMP3, MMP7, MMP8, MMP9, MNT, MOAP1, MRPS30, MST1R, MTCH1, MTOR, MX1, MXD1, MXI1, MYB, MYBL2, MYC, MYD88, MYO18A, NAE1, NAIP, NCKAP1, NFKB1, NFKB2, NFKBIA, NFKBIB, NLRC4, NME1, NME3, NME6, NOL3, NOTCH2, NPM1, NSMAF, NUAK2, NUDT2, NUP62, OCLN, OPA1, PAK1, PARP1, PAWR, PDCD10, PDCD11, PDCD2, PDCD4, PDCD5, PDCD6, PDCD6IP, PDCL3, PDGFA, PDGFB, PDPK1, PERP, PFKFB1, PFKFB2, PFKFB3, PFKFB4, PHB1, PHLDA1, PHLPP1, PIDD1, PIK3CG, PIK3R1, PIK3R2, PIM1, PKN2, PLAGL1, PMAIP1, PML, PPM1F, PPP1CA, PPP1R15A, PPP2CA, PPP2R1A, PPP2R1B, PPP3CC, PRDX2, PRKAA1, PRKCA, PRKDC, PSEN1, PSEN2, PTEN, PTK2, PTPA, PTPN6, PURA, RABEP1, RAD21, RAF1, RASA1, RASSF5, RB1, REL, RELA, RELB, RHOB, RHOT1, RHOT2, RIPK1, RIPK2, RNF130, RNF34, RNF7, ROCK1, RPS3A, RPS6KB1, RPS6KB2, RRAGA, RRAGC, RTKN, RTN4, RUNX3, RUVBL1, RUVBL2, RYBP, SAP30BP, SART1, SCARB1, SERPINB9, SFN, SGK1, SGPL1, SH3GLB1, SHB, SIAH1, SIAH2, SIPA1, SIRT1, SIVA1, SKP1, SLC25A4, SLC25A6, SLK, SMAD2, SMAD3, SMAD4, SMAD7, SMNDC1, SNCA, SNRK, SOCS2, SON, SQSTM1, SRA1, SRC, SRF, STARD13, STAT1, STAT2, STAT3, STAT4, STAT5A, STAT5B, STAT6, STK17A, STK17B, STK3, STK4, SUMO1, TAX1BP1, TFDP1, TFDP2, TGFB1, TGFB2, TGFB3, TGFBR1, TGFBR2, TGFBR3, THEM4, TIA1, TIAL1, TMBIM6, TNF, TNFAIP3, TNFAIP8, TNFRSF10A, TNFRSF10B, TNFRSF10C, TNFRSF10D, TNFRSF12A, TNFRSF1A, TNFRSF1B, TNFRSF21, TNFRSF25, TNFRSF4, TNFRSF6B, TNFRSF8, TNFRSF9, TNFSF10, TNFSF11, TNFSF9, TNIP1, TNIP2, TOP1, TOP2A, TOP2B, TP53, TP53BP2, TP63, TP73, TPD52L2, TPT1, TRADD, TRAF1, TRAF2, TRAF3, TRAF4, TRAF5, TRAF6, TRAP1, TRIB3, TRRAP, TSC1, TSC2, TUBB, TUBB4B, TXNL1, UBE4B, UNC5B, VCP, VDAC1, VDAC2, VDAC3, WNT1, WNT10B, WNT11, WNT2, WNT2B, WNT5A, WNT7A, WNT8B, WT1, XIAP, XPO1, YAP1, YARS1, YES1, YWHAH, YWHAZ

Column: NIHMS1639626-supplement-4.xls-ChromReg-144_Chromatin_regulation_genes
Caption: categories on the basis of our previously established Development Therapeutics Branch (DTB) gene sets (**Table S3**)
Genes (126): ARID1A, ARID1B, ARID2, ASF1A, ASF1B, ASH1L, ATRX, BRD7, CARM1, CENPA, CHAF1A, CHAF1B, CHRAC1, CLOCK, CREBBP, DAXX, DOT1L, EHMT1, EHMT2, ELP3, EP300, EP400, EZH1, EZH2, GTF3C4, H2AC6, H2AX, H2AZ1, H2BC17, H3-3A, H3-3B, HAT1, HDAC1, HDAC10, HDAC11, HDAC2, HDAC3, HDAC4, HDAC5, HDAC6, HDAC7, HDAC8, HDAC9, HIRA, HJURP, HLTF, INO80, JARID2, KAT2A, KAT2B, KAT5, KAT6A, KAT6B, KAT7, KAT8, KDM1A, KDM1B, KDM2A, KDM2B, KDM3A, KDM3B, KDM4A, KDM4B, KDM4C, KDM4D, KDM4E, KDM5A, KDM5B, KDM5C, KDM5D, KDM6A, KDM6B, KDM7A, KDM8, KMT2A, KMT2B, KMT2C, KMT2D, KMT2E, KMT5A, KMT5B, KMT5C, NAP1L1, NASP, NCOA1, NCOA2, NCOA3, NSD1, NSD2, PHF2, PHF8, PRDM2, PRMT1, PRMT2, PRMT3, PRMT5, PRMT6, PRMT7, PRMT8, PRMT9, RBBP4, SETD1A, SETD1B, SETD2, SETD7, SETDB1, SETDB2, SIRT1, SIRT2, SIRT3, SIRT4, SIRT5, SIRT6, SIRT7, SMARCA1, SMARCA2, SMARCA4, SMARCB1, SMYD1, SMYD2, SMYD3, SSRP1, SUPT16H, SUV39H1, SUV39H2, TAF1

Column: NIHMS1639626-supplement-4.xls-Chrom_remod-99_genes
Caption: categories on the basis of our previously established Development Therapeutics Branch (DTB) gene sets (**Table S3**)
Genes (93): ACTB, ACTG1, ACTL6A, ACTL6B, APOBEC3F, ARID1A, ARID1B, ARID2, ASF1A, ASF1B, ATRX, BAZ1A, BAZ1B, BCL11A, BCL11B, BCL7A, BCL7B, BCL7C, BPTF, BRD7, BRD8, CDK2AP1, CHAF1A, CHAF1B, CHD1, CHD3, CHD4, CHRAC1, DAXX, DMAP1, DPF1, DPF2, EP400, EPC1, GATAD2A, GATAD2B, H2AZ1, H2BC21, HDAC1, HDAC2, HIRA, HJURP, HLTF, ING3, INO80, INO80B, INO80C, INO80D, INO80E, JARID2, KAT5, MBD3, MCRS1, MEAF6, MORF4L1, MORF4L2, MRGBP, MTA1, MTA2, MTA3, NAP1L1, NASP, NFRKB, PBRM1, POLE3, RBBP4, RBBP7, RUVBL1, RUVBL2, SLFN11, SMARCA1, SMARCA2, SMARCA4, SMARCA5, SMARCAD1, SMARCAL1, SMARCB1, SMARCC1, SMARCC2, SMARCD1, SMARCD2, SMARCD3, SMARCE1, SRCAP, SS18, SSRP1, SUPT16H, TFPT, TRRAP, UCHL5, VPS72, YEATS4, ZRANB3

Column: NIHMS1639626-supplement-4.xls-DNA_damage_repair-319_DNA_damage_repair_genes
Caption: categories on the basis of our previously established Development Therapeutics Branch (DTB) gene sets (**Table S3**)
Genes (313): ABRAXAS1, ABRAXAS2, ALKBH1, ALKBH2, ALKBH3, ALKBH4, ALKBH5, ALKBH6, ALKBH7, ALKBH8, APC, APEX1, APEX2, APLF, APTX, ATAD2, ATAD5, ATM, ATR, ATRIP, AURKA, BABAM1, BABAM2, BAP1, BARD1, BLM, BRCA1, BRCA2, BRCC3, BRIP1, BUB1, BUB1B, CBLC, CCNE1, CCNH, CDC25A, CDK7, CETN2, CHAF1A, CHD1, CHD4, CHEK1, CHEK2, CLK2, CLSPN, CUL3, CUL4A, CUL5, DCLRE1A, DCLRE1B, DCLRE1C, DDB1, DDB2, DDX11, DMC1, DNA2, DNTT, DNTTIP1, DNTTIP2, DUT, EID3, ELOA, ELOB, ELOC, EME1, EME2, ERCC1, ERCC2, ERCC3, ERCC4, ERCC5, ERCC6, ERCC6L2, ERCC8, EXO1, EXOG, FAAP100, FAAP20, FAAP24, FAN1, FANCA, FANCB, FANCC, FANCD2, FANCE, FANCF, FANCG, FANCI, FANCL, FANCM, FBH1, FBXW7, FEN1, FTO, GADD45A, GADD45G, GEN1, GTF2H1, GTF2H2, GTF2H3, GTF2H4, GTF2H5, H2AX, HELB, HELQ, HES1, HFM1, HLTF, HMGB1, HMGB2, HUS1, HUS1B, KAT5, LIG1, LIG3, LIG4, MAD2L1, MAD2L2, MBD4, MCPH1, MDC1, MGMT, MLH1, MLH3, MMS22L, MNAT1, MPG, MPLKIP, MRE11, MSH2, MSH3, MSH4, MSH5, MSH6, MUS81, MUTYH, NBN, NEIL1, NEIL2, NEIL3, NEK11, NEK2, NEK6, NFATC2IP, NHEJ1, NKX3-1, NSMCE1, NSMCE2, NSMCE4A, NTHL1, NUDT1, OGG1, PALB2, PARG, PARP1, PARP2, PARP3, PARP4, PAXIP1, PAXX, PCNA, PDS5B, PER1, PIF1, PMS1, PMS2, PNKP, POLA1, POLA2, POLB, POLD1, POLD2, POLD3, POLD4, POLE, POLE2, POLE3, POLE4, POLG, POLH, POLI, POLK, POLL, POLM, POLN, POLQ, POLR2A, POLR2B, POLR2C, POLR2D, POLR2E, POLR2F, POLR2G, POLR2H, POLR2I, POLR2J, POLR2K, POLR2L, PPM1D, PPP4C, PPP4R1, PPP4R2, PPP4R4, PRKDC, PRPF19, PTEN, RAD1, RAD17, RAD18, RAD23A, RAD23B, RAD50, RAD51, RAD51AP1, RAD51B, RAD51C, RAD51D, RAD52, RAD54B, RAD54L, RAD9A, RBBP8, RBX1, RDM1, RECQL, RECQL4, RECQL5, REV1, REV3L, RFC1, RFC2, RFC3, RFC4, RFC5, RIF1, RMI1, RMI2, RNASEH2A, RNASEH2B, RNASEH2C, RNF168, RNF4, RNF8, RPA1, RPA2, RPA3, RPA4, RRM2B, RTEL1, SALL4, SAMHD1, SETMAR, SGO2, SHPRH, SLFN11, SLX1A, SLX1B, SLX4, SMARCA4, SMARCAD1, SMARCAL1, SMC1A, SMC1B, SMC2, SMC3, SMC5, SMC6, SMUG1, SPO11, SUMO3, TDG, TDP1, TDP2, TELO2, TIMELESS, TIPIN, TONSL, TOP1, TOP1MT, TOP3A, TOP3B, TP53, TP53BP1, TP73, TREX1, TREX2, UBE2A, UBE2B, UBE2N, UBE2T, UBE2V1, UBE2V2, UBFD1, UBR5, UIMC1, UNG, USP1, UVSSA, WDR48, WEE1, WRN, XAB2, XPA, XPC, XRCC1, XRCC2, XRCC3, XRCC4, XRCC5, XRCC6, ZRANB3, ZW10, ZWILCH

Column: NIHMS1639626-supplement-4.xls-DNA_replication-98_DNA_replication_genes
Caption: categories on the basis of our previously established Development Therapeutics Branch (DTB) gene sets (**Table S3**)
Genes (96): ASF1A, ASF1B, ATRIP, CCNA2, CCNE2, CDC25C, CDC42EP2, CDC45, CDC6, CDC7, CDK1, CDK2, CDKN1A, CDKN1B, CDT1, CHAF1A, CHAF1B, CHTF18, CHTF8, CUL4A, DDB1, DDB2, DDX5, DNA2, DNTT, DNTTIP1, DNTTIP2, DOT1L, DPF1, DTL, EME1, FEN1, GINS1, GINS2, GINS3, GINS4, GMNN, LIG1, MAD2L2, MCM10, MCM2, MCM3, MCM4, MCM5, MCM6, MCM7, MUS81, ORC1, ORC2, ORC3, ORC4, ORC5, ORC6, PAPOLB, PCNA, PLK1, POLA1, POLA2, POLB, POLD1, POLD2, POLD3, POLD4, POLDIP2, POLE, POLE2, POLE3, POLE4, POLH, POLI, POLK, POLL, POLM, POLN, POLQ, PRIM1, REV1, REV3L, RFC1, RFC2, RFC3, RFC4, RFC5, RNASEH1, RNASEH2A, RNASEH2B, RNASEH2C, RPA1, RPA2, RPA3, RPA4, TERF2, TICRR, TLK1, TLK2, TOPBP1
